Paper: PMC11865880
Gene lists read by software from the paper's tables and supplementary files (Rummagene). Names were converted to human gene symbols, whatever the organism studied; row order is not kept.

Column: Supplementary_Data.pdf-0-Gene
Genes (14): AKR1C2, ALCAM, CEMIP2, FASN, FLNA, H3-3A, HMGCS1, HSPA1L, KRT6B, NME1-NME2, PIR, RALA, TPM1, YWHAB

Column: Supplementary_Data.pdf-1-SGPL1
Genes (15): ANGPTL4, CADM1, ENSA, KIF20B, MVD, NECTIN2, PANX1, PLEC, RNGTT, S100B, SLC30A6, SLC35A4, UBE2L6, VSNL1, ZC3H7A

Column: Supplementary_Data.pdf-2-PSTK
Genes (12): CASP3, CBLL1, COX11, COXFA4L3, HLA-C, MAP1A, MGLL, MICOS10, PITHD1, STARD3, TMEM126B, VTN

Column: Supplementary_Data.pdf-3-HAUS1
Genes (17): ADGRF1, CCDC175, GLE1, INTS6L, LIN37, MPDZ, MT-CO2, OR5AC2, PIGG, POLR1H, QSER1, SLC12A5, SMCO2, STON2, TLCD3A, TNFRSF12A, UBXN8

Column: Supplementary_Data.pdf-4-FGF2
Genes (18): ABCA13, ACTR8, C9, CEP290, CFAP36, COA5, DEUP1, FUNDC2, IGF1R, MB21D2, RPS6KC1, SCN4A, SERPINB2, TDO2, TNFRSF10A, TREM1, TSPAN3, UNC119
